Paper: PMC10025988 (part 2 of 3)
Gene lists read by software from the paper's tables and supplementary files (Rummagene). Names were converted to human gene symbols, whatever the organism studied; row order is not kept.

Column: mmc4.xlsx-CS_VS_hvCAS-Unnamed_1
Caption: constructs, we analyzed the differentially expressed genes (DEGs) between hvCOC/hvCTS and CS (Figure 3D, **Table S5**)  Table S5. DEGs analysis results of all pairs of tissue configurations in hESC-CMs, related to Figures 3, 4, and 5
Genes (1335): ABCA1 ABCA7 ABCC5 ABCC9 ABCD3 ABHD12 ABHD13 ABHD17A ABHD17B ABHD2 ABRAXAS1 ABRAXAS2 ACAP1 ACKR2 ACSL3 ACTG1 ACVR2A ACVR2B ADAM10 ADAMTS1 ADAMTS19 ADAMTS5 ADAMTS6 ADAMTSL4 ADCY5 ADCY9 ADD2 ADD3 ADGRB2 ADGRL1 ADGRL2 ADIPOR2 ADM ADRB3 ADSS1 AFAP1L1 AFDN AGAP1 AGAP3 AGL AGO2 AGPAT2 AGPAT4 AGPAT5 AGT AGTPBP1 AHCTF1 AHDC1 AHNAK2 AJM1 AK4 AKAP10 AKAP11 AKAP13 AKR1C1 AKR1C3 ALB ALDOC ALKBH5 ALPK2 AMD1 AMPD2 ANGPT1 ANK2 ANKH ANKRD10 ANKRD12 ANKRD37 ANKRD46 ANKRD9 ANKZF1 ANO6 AQP1 ARAP1 ARFGEF2 ARG2 ARHGAP29 ARHGAP31 ARHGAP5 ARHGEF10 ARHGEF37 ARID1B ARID3A ARID3B ARID4B ARIH1 ARK2C ARL10 ARL5B ARLN ARMH3 ARMH4 ARRDC1 ARRDC3 ARRDC4 ASAH1 ASAP1 ASH1L ASPH ATF2 ATF3 ATF5 ATM ATN1 ATP11A ATP1A1 ATP1B1 ATP1B2 ATP2A2 ATP2B1 ATP5F1A ATP5F1B ATP5F1C ATP5F1D ATP5F1E ATP5IF1 ATP5MC1 ATP5MC2 ATP5MC3 ATP5ME ATP5MF ATP5MG ATP5MJ ATP5MK ATP5PB ATP5PD ATP5PF ATP5PO ATP6V0D1 AUTS2 B4GALT1 B4GAT1 BABAM2 BAG5 BASP1 BAZ2B BBX BCAM BCL11A BCL6 BCL9 BCO2 BCOR BEND5 BET1 BEX3 BHLHE40 BIRC6 BLOC1S4 BLTP1 BMP5 BMP7 BNIP3 BNIP3L BOD1L1 BOP1 BRWD3 BST2 BTG1 BTG2 BUD23 C11orf68 C11orf71 C11orf96 C14orf180 C18orf32 C19orf81 C1QTNF4 C1orf105 C1orf115 C1orf21 CAB39L CABIN1 CACHD1 CACNA1G CACNA1H CACNB2 CADM1 CALCOCO1 CALCOCO2 CALHM6 CASD1 CASK CASP9 CAVIN1 CAVIN3 CBARP CBLB CCBE1 CCDC186 CCDC32 CCDC47 CCDC6 CCDC69 CCDC85C CCDC9B CCND2 CCNJL CCNY CD2AP CD44 CD46 CD81 CDC14B CDCA4 CDIN1 CDK13 CDK19 CDKN1B CDKN1C CDON CEBPB CEBPD CEMIP2 CENPX CEP250 CEP350 CEP85L CERS6 CETN3 CFAP298 CGNL1 CHD7 CHML CHPF CHRM2 CHSY1 CIBAR1 CITED2 CITED4 CKM CKMT2 CLASP2 CLEC2D CLIC4 CLK3 CMTM4 CMYA5 CNOT1 CNTFR CNTN3 COBLL1 COL11A2 COL14A1 COL16A1 COL18A1 COL23A1 COL25A1 COL4A2 COL4A5 COL4A6 COL5A1 COL6A1 COL6A2 COP1 COPS9 COQ8A COX6A2 COX7A1 CPD CPE CPEB4 CPNE1 CPNE3 CPVL CREB1 CREBRF CREBZF CRIP2 CRKL CRYBG3 CSNK2A2 CSRNP3 CTDSP1 CTDSPL2 CTTNBP2 CUL1 CYB5A CYFIP2 CYP46A1 CYRIB DAB1 DAB2IP DACT1 DARS1 DBP DCAF6 DCHS1 DCTN1 DDB2 DDIT4 DDX17 DDX3X DDX41 DEDD2 DENND5A DEPP1 DERL1 DES DGAT1 DGCR8 DGKD DHX15 DHX32 DHX40 DIP2C DIPK2A DLK1 DMAC1 DMD DMKN DNAJB9 DNAJC16 DNAJC5 DNAJC6 DNASE1 DOCK1 DOCK7 DOCK9 DOT1L DPCD DPP7 DPYSL4 DSC2 DSE DSEL DSP DST DUSP1 DUSP10 DUSP5 DYNC1H1 DYNC2I1 DYRK1A DYRK2 ECE1 ECHDC3 ECPAS EDA EFHD2 EFNB3 EGFL7 EGLN1 EGLN3 EGR1 EIF3B ELAPOR2 ELF2 ELF3 ELL2 ELOB ELOC ELP1 EMC9 ENDOG ENO1 ENO2 ENOSF1 ENPP2 ENTPD4 EP300 EPB41 EPHA3 EPOR EPS8L2 ERBB4 ERBIN ERG28 ERO1A ESCO1 ESRRG ESYT2 ETS2 EVL F10 FAM13A FAM162A FAM168A FAM171A2 FAM174A FAM216A FAM222A FAM241A FAM53C FAM78A FAM8A1 FBH1 FBN2 FBXL4 FBXL8 FBXO11 FBXO33 FBXO42 FGF11 FGF12 FGF18 FHIP2A FHIT FHL2 FIGN FITM1 FKBP5 FMC1 FNDC10 FNIP2 FOS FOXJ3 FOXN3 FOXO3 FOXO6 FOXP1 FRAT2 FREM2 FRY FRYL FSIP2 FTL FXYD1 FYCO1 FZD3 GAB1 GABARAP GABBR1 GADD45G GALK1 GAPDH GATAD1 GATD1 GATD3 GBE1 GCC2 GDF11 GGA2 GJA5 GLG1 GLIS2 GLS GMNN GNA12 GNG11 GOLGA4 GOLGA8A GOLGB1 GOLIM4 GON7 GPD1L GPI GPR146 GPR155 GPR183 GPRC5B GPRC5C GPSM1 GRAMD2B GRB10 GRHPR GRK5 GRN GRPEL1 GSN GTF3C4 GUCY1A2 GYS1 H1-0 H1-10 H1-2 H2AC25 H2AC6 H3-3B HAGH HAND2 HDAC7 HDGFL2 HDHD5 HELZ HERC1 HERC4 HEY2 HHATL HIF3A HIKESHI HILPDA HIPK1 HIPK2 HIPK3 HIVEP2 HK2 HLA-B HLA-C HMBOX1 HMGB2 HMGCLL1 HNRNPA1L3 HNRNPH2 HNRNPU HPCAL1 HPF1 HRC HSBP1L1 HSDL1 HSDL2 HSF1 HSF2 HSPB2 HSPB6 HSPB7 HSPB8 HSPG2 ICE1 ID3 ID4 IDS IER2 IFIT1 IGF1R IGF2BP2 IGFBP2 IGFBP5 IL17RD IL1RAP IL6ST IMP3 INHA INSIG2 INSR INTS11 INTS6L IPO7 IRF1 IRF2BP2 IRF2BPL IRF7 IRS1 IRX1 IRX2 IRX3 IRX5 ITM2A ITPKB ITSN2 JAG2 JARID2 JMJD6 JMY JPT2 JUN JUNB JUND KANSL1 KAT6A KAT6B KATNAL1 KCNIP2 KCNJ3 KCNJ8 KCNN2 KCNQ1 KCNQ5 KCTD12 KDM2A KDM3A KDM4B KDM4C KDM5B KDM6B KHDC4 KHSRP KIAA0232 KIAA2013 KIDINS220 KIF13A KIF1B KIF21A KIF26B KLF10 KLF13 KLF16 KLF2 KLF3 KLHL2 KLHL24 KLHL3 KLHL41 KMT2C KMT2E KREMEN1 KRT19 LAMA4 LAMB1 LAMB2 LAMP2 LAPTM4A LARGE1 LCOR LDHA LEMD3 LENG8 LIFR LIX1 LMAN1 LMBRD1 LMCD1 LMO4 LMOD2 LNPEP LNPK LONP1 LPCAT4 LPIN2 LRBA LRIG1 LRP1 LRP5 LRPPRC LRRC58 LRRC75A LSM12 LTBP1 LTN1 LUC7L3 LYAR LYN LYPD1 MACO1 MADD MAF MAFF MAGEH1 MAGI2 MAIP1 MAN1A1 MANBA MAOB MAP2K1 MAP2K4 MAP2K6 MAP3K20 MAPK4 MAPKBP1 MAPRE3 MARCHF3 MARCHF6 MARCKS MARK4 MASP1 MAST2 MAT2A MATCAP1 MATN2 MB MBD5 MBNL1 MBNL2 MBTPS2 MCAM MCCC2 MCRIP2 MDM4 MED13L MED23 MEF2A MEIS2 MESD MESP1 MET METRNL METTL26 MEX3C MFSD8 MGAT4C MIA2 MIB1 MIB2 MICAL3 MID1IP1 MIDEAS MIF MIGA1 MIMS1 MINDY2 MIX23 MKLN1 MLF1 MLIP MLLT3 MLLT6 MLYCD MMD MOSMO MOXD1 MPDZ MPI MRE11 MRM3 MRPL17 MRPS17 MRPS6 MRTFB MSH6 MSI2 MSL1 MT-ND1 MT-ND4 MT-ND4L MT-ND5 MT-ND6 MT3 MTCL1 MTCL2 MTFP1 MTHFR MTR MTREX MTURN MXI1 MXRA7 MXRA8 MYH6 MYH7 MYO18A MYO1E MYO9A MYOM1 N4BP2L2 NAA40 NAA80 NAALAD2 NAMPT NARF NAXE NBAS NBDY NCALD NCKAP1 NCOA2 NDRG2 NDUFA13 NDUFA7 NECTIN1 NECTIN2 NECTIN3 NEDD4L NEDD9 NEFL NFAT5 NFATC4 NFIL3 NGLY1 NHERF2 NHLRC3 NID2 NIPBL NIPSNAP2 NME4 NMRK1 NOL3 NOP53 NOVA1 NPEPPS NPPB NPTN NPY1R NR2F6 NR3C1 NR4A1 NRIP1 NRP1 NRP2 NRXN1 NSD2 NSD3 NSMCE3 NSMF NT5DC2 NTHL1 NUDT18 NUMA1 NUMB OBSCN OBSL1 OCEL1 ODAM ODR4 OGA OGT OPN3 ORAI3 OSBP2 OSBPL2 OSBPL8 P4HA1 P4HA2 PABPC5 PACSIN3 PAG1 PAIP2B PALMD PANK1 PANX2 PARD6B PARP1 PATJ PAXX PBX3 PCGF2 PCID2 PCMTD1 PCNX1 PCNX4 PDCD4 PDE1C PDE4D PDGFD PDK1 PDK3 PDPR PDS5B PDZRN3 PEG10 PER1 PFKFB3 PFKL PFKP PGAM1 PGK1 PGM1 PGM2 PHACTR1 PHF10 PHF19 PHF21A PHF3 PHTF2 PHYKPL PI4KA PIAS1 PIAS2 PIK3C2A PIK3C3 PIP4P2 PITPNC1 PJA2 PKD1 PKIA PKM PLAAT1 PLAG1 PLAGL1 PLAGL2 PLCG2 PLCL2 PLCXD1 PLCXD3 PLEKHA2 PLEKHA5 PLEKHA8 PLIN2 PLOD1 PLOD2 PLPBP PLPP3 PLPP7 PM20D2 PNCK PNISR PNN PNRC1 POFUT4 POLR2H POM121C POU2F1 PPFIA4 PPME1 PPP1R13B PPP1R13L PPP1R14C PPP1R1A PPP1R3A PPP1R3B PPP1R3C PPP1R3E PPP1R9A PPP2R3A PPP2R5C PPP3CA PPP6R3 PRELID2 PREPL PRH1 PRKAA2 PRKCH PRMT2IP PRMT9 PRNP PROX1 PRP4K PRR15 PRR5 PRR7 PRTG PRUNE1 PSD PSD3 PSKH1 PSMA2 PTAR1 PTCHD1 PTGDS PTH1R PTPN4 PTPRG PTPRK PTPRU PUM2 PWWP3B PXN PYGM QKI R3HDM2 RAB12 RAB20 RAB5IF RACK1 RAD21 RADIL RALGDS RAMAC RASGRP3 RASSF4 RASSF5 RASSF8 RB1CC1 RBFOX1 RBM24 RBM33 RBM6 RBMS3 RBPJ RCAN2 RCOR2 RCSD1 REPS2 RETREG1 RETREG2 RETREG3 REV3L REX1BD RFLNB RHOB RHOF RHOQ RIDA RIF1 RIMKLA RIPOR1 RLF RMP64 RNF126 RNF13 RNF144A RNF150 RNF19A RNF208 RNF216 RNF217 RNF24 RNMT RNPC3 ROBO2 ROR2 RORA RPRD1B RPS10 RRAD RRAGD RSBN1 RSRP1 RTF2 RTL8A RTL8B RTL8C RTN2 RTRAF RXRA RYBP RYR2 S100A4 S100A8 SAMD1 SAMD4B SAMTOR SAP30 SASH1 SAT1 SATB1 SAV1 SC5D SCAF1 SCAP SCAPER SCARB1 SCD SCIN SCRN1 SCX SDCBP SDK2 SEC24B SECISBP2L SELENOF SELENOH SELENOK SELENOM SELENON SELENOP SELENOS SELENOT SELENOW SEM1 SEMA3A SEMA5A SEMA6D SENP5 SEPHS2 SERGEF SERINC5 SERPINB1 SERPINB6 SERPINF1 SERPING1 SERPINI1 SERTAD2 SETD2 SETD3 SETD5 SF3A2 SFRP2 SGCB SGCE SGK1 SGPP2 SH3BP2 SH3RF2 SHC2 SHISA2 SHPRH SIK3 SINHCAF SKI SLC11A2 SLC12A6 SLC16A1 SLC16A10 SLC16A3 SLC17A5 SLC1A3 SLC1A4 SLC20A2 SLC25A36 SLC29A1 SLC29A4 SLC2A1 SLC2A3 SLC2A4 SLC30A3 SLC35E1 SLC35H1 SLC38A2 SLC39A14 SLC44A1 SLC4A3 SLC4A4 SLC4A7 SLC5A3 SLC6A8 SLCO3A1 SLK SMAD9 SMARCA1 SMC2 SMCHD1 SMCO4 SMIM1 SMIM26 SMIM30 SMNDC1 SMS SMTNL2 SNAPC1 SNAPC3 SNU13 SNX13 SNX18 SOBP SOCS3 SOCS6 SORBS1 SORCS1 SOS1 SPAG9 SPART SPATA13 SPEF2 SPOCK2 SPPL3 SPRY1 SPTY2D1 SREBF1 SREK1 SRL SRSF4 SS18 ST3GAL6 STAG2 STARD10 STAU1 STC2 STIM1 STK11 STK24 STMP1 STN1 STRA6 STT3B STUM STX16 STXBP6 SUCO SUN1 SYNE2 SYNGR1 SYNM SYNPO2 TANC1 TARBP1 TASOR TASOR2 TBC1D4 TBC1D9B TBX2 TBX5 TCAF1 TCAP TCEAL9 TCF7L2 TDRP TEAD1 TECRL TENM4 TENT4A TENT4B TESC TET1 TET2 TFPI2 TFRC TGFBR2 TGFBR3 THAP11 THAP12 THSD4 TIMM29 TIMP3 TLCD4 TLN2 TM9SF4 TMEM106B TMEM107 TMEM120B TMEM123 TMEM131 TMEM135 TMEM161A TMEM163 TMEM170A TMEM200C TMEM245 TMEM38A TMEM41A TMEM41B TMEM45A TMEM47 TMEM65 TMEM67 TMF1 TMTC1 TMTC4 TNFAIP8 TNFRSF19 TNIP1 TNKS TNKS2 TNNI1 TNRC18 TNS1 TOB1 TOGARAM1 TOMM20 TOMM70 TOP2B TOR4A TPCN2 TPD52 TPI1 TRABD TRAPPC2B TRAPPC6A TRDN TRH TRIM24 TRIM54 TRIM9 TRIP11 TRIQK TRIR TRPM4 TSC22D1 TSC22D2 TSC22D4 TSHZ2 TSPAN2 TSPAN3 TSPAN4 TSPAN5 TSPAN9 TSPYL2 TTC14 TTN TTYH3 TUBA4A TUBB4B TUT4 TXNIP TZMP1 UACA UBAP2 UBC UBE2E3 UBE2H UBE3A UBR3 UBR4 UBR5 USF2 USP2 USP31 USP53 USP7 UTP11 UTRN VAMP2 VEGFA VEGFB VGLL4 VIRMA VKORC1 VMP1 VPS13C VPS13D VPS26C VPS8 VSTM2L VWA1 VWC2 VWDE WAC WASF3 WASHC3 WASHC4 WDFY3 WDR45B WDR54 WDR73 WIPI2 WNK1 WNK2 WNT5A WRNIP1 WSB1 WWP1 XPR1 XRN1 XYLT2 YAP1 YBX3 YEATS2 YPEL3 ZBTB10 ZBTB20 ZBTB34 ZBTB35 ZBTB43 ZBTB44 ZBTB7A ZC3H6 ZCCHC2 ZCCHC24 ZDBF2 ZEB1 ZER1 ZFHX3 ZFP36 ZFP36L2 ZFPM1 ZFTA ZHX1 ZKSCAN1 ZMIZ1 ZMIZ2 ZMYM2 ZMYND8 ZNF12 ZNF160 ZNF281 ZNF292 ZNF358 ZNF385A ZNF395 ZNF397 ZNF467 ZNF493 ZNF503 ZNF521 ZNF609 ZNF638 ZNF652 ZNF654 ZNF770 ZNF787 ZNF91 ZNG1A ZNG1E ZNRF2 ZRANB1 ZRANB2

Column: mmc4.xlsx-hvCAS_VS_CS-Unnamed_1
Genes (669): ABRACL ACAA1 ACAT2 ACTA2 ACTN1 ACTR3 ADAMTS12 ADI1 ADISSP ADPRHL1 ADSL AHCY AHNAK AIFM1 AIFM2 AIMP1 AIMP2 AJUBA AK1 AKAP12 ALCAM ALDH2 ALDH4A1 ALDOA ALKBH7 AMOTL2 AMZ2 ANAPC11 ANAPC13 ANAPC15 ANKRD1 ANTXR1 ANXA2 ANXA3 ANXA6 AP2M1 AP2S1 APOE APOO APRT ARHGAP1 ARHGAP10 ARHGAP23 ARL5A ARMCX2 ARMCX6 ARPC1B ARPC2 ARPC3 ARPC4 ASCC3 ASNS ASS1 ATP13A3 ATPAF1 B3GALNT1 BAK1 BAMBI BAX BBC3 BCL7C BEX1 BIK BLOC1S2 BMERB1 BOK BOLA3 BUD31 C12orf57 C19orf47 C1QBP C1orf122 C1orf198 C1orf50 C1orf53 C22orf39 C3orf52 CALD1 CALR CAMK1 CAMK2D CAPN2 CAV2 CCDC112 CCDC28B CCDC34 CCDC50 CCDC90B CCN1 CCT2 CCT5 CCT6A CD151 CD24 CD63 CDC42EP3 CDKN1A CEND1 CFL2 CHCHD10 CHCHD6 CHMP4A CHP1 CIAO2A CIB2 CKLF CKS1B CKS2 CLIC1 CMPK1 CMTM3 CNN2 CNP CNPPD1 COA6 COL3A1 COMMD1 COMMD6 COMMD8 COMTD1 COPS3 COQ2 CORO1B COTL1 COX6A1 COXFA4 CRAT CREB3 CRTC3 CSRP1 CST3 CSTB CTIF CXCL12 CYSTM1 DAAM1 DAP DAP3 DBN1 DCAF13 DCTD DCXR DDAH2 DECR1 DEF8 DHRS7 DIMT1 DKK3 DNAJB11 DPH3 DPYSL3 DUSP14 DUSP26 DYNC2I2 DYNLL1 EBNA1BP2 EBP ECHDC1 EDNRA EEF1B2 EEF1D EFNB2 EGLN2 EHD3 EIF2S1 EIF2S2 EIF3I EMP2 ENO3 ENOX2 EPSTI1 ERGIC3 ETHE1 EXOG EXOSC1 FAAP20 FABP3 FAM133A FAM177A1 FAM3C FBLN1 FDPS FERMT1 FIBP FKBP3 FLOT2 FLRT2 FRMD3 FSCN1 FUCA2 G0S2 GABPB1 GADD45GIP1 GALE GAR1 GCAT GCSH GDE1 GET3 GFER GFOD1 GFUS GJA1 GLIPR2 GLRX GLRX2 GLRX3 GNG5 GPATCH4 GPRIN3 GPX7 GPX8 GSTK1 GSTM4 GSTO1 GSTZ1 GTF3A GTF3C6 GYG1 HACD1 HAX1 HEBP2 HES1 HES6 HIF1A HINT1 HMBS HMCES HMGB1 HMGB3 HMGN2 HOPX HSD17B10 HSPA8 HSPB1 HSPBP1 HYI IDI1 IER3 IFITM2 IFITM3 IGF2BP1 IGFBP3 IGFBP4 IGFBP7 ILF2 INPP1 INSIG1 ISCU ISG15 ISOC2 ISYNA1 ITGAE ITGB1BP1 ITGB1BP2 ITGB5 ITPA IVNS1ABP KARS1 KCNK6 KCTD17 KCTD20 KIF22 KIFAP3 KIFC3 KLHL18 KPNA2 KRT10 KRT18 KRT8 LAGE3 LAMTOR1 LAP3 LARP6 LBH LDAF1 LEFTY2 LGALS1 LGI2 LIMD2 LMOD1 LOXL1 LRATD2 LRRC10 LSM1 LSM10 LSM4 LY6E LYPD6B LYPLA2 LYRM4 MALSU1 MANBAL MAP1A MAP1B MARCHF11 MARCKSL1 MCTS1 MCUR1 MDK MDM2 ME1 MEAF6 MEST METTL5 MGAT5 MGST1 MGST2 MICAL2 MIEN1 MIMS2 MKKS MLLT11 MMP2 MPDU1 MRPL11 MRPL18 MRPL22 MRPL23 MRPL24 MRPL35 MRPL37 MRPL41 MRPL47 MRPL51 MRPL9 MRPS14 MRPS15 MRPS16 MSANTD3 MSN MSRA MSRB1 MT1E MT1X MTCH2 MTHFD1L MTHFD2 MTUS1 MYL12A MYL12B MYL2 MYL9 MYO1C MYOZ2 NAA10 NABP2 NACA NAGK NANS NAP1L3 NAV1 NBEAL1 NDUFA12 NDUFA9 NDUFAF1 NDUFAF2 NDUFAF6 NDUFB2 NDUFB9 NDUFS5 NELFE NHP2 NICOL1 NME1 NOL7 NOP16 NOP56 NPC2 NPDC1 NPM3 NPPA NSDHL NT5C NT5C3B NUAK1 NUCB2 NUDT14 NUDT3 NUDT5 NUTF2 OAZ1 OCIAD2 ODC1 OPTN ORMDL2 OSGEP OST4 PAFAH1B3 PARP12 PARVA PBDC1 PCBD1 PCCB PCGF5 PCSK1N PCYT2 PDCD2 PDCD5 PDCL3 PDLIM2 PDLIM3 PDLIM4 PDLIM7 PDZD11 PFN1 PFN2 PHB1 PHGDH PHLDA1 PHLDA3 PHPT1 PLAAT3 PLGRKT PLP2 PLPP5 PLXNA1 PMEPA1 PMF1 PNMA1 POLDIP2 POLE4 POLR2F POLR2G POLR2L POP5 POP7 POPDC1 POPDC3 PPA1 PPA2 PPIC PPIL1 PPP1CA PPP1R14A PPP1R14B PPP2R3C PRADC1 PRAF2 PRELID1 PRMT2 PRR13 PRSS23 PRSS35 PSAT1 PSENEN PSMA4 PSMA7 PSMB5 PSMB6 PSMB7 PSMD14 PSME1 PSME2 PSME3 PSMF1 PSPH PTP4A3 PTRHD1 PTS PYCR1 RAB34 RAB4A RAB9B RAD50 RAI14 RALY RAMP1 RASAL2 RASL11B RBM20 RBM3 RBMX2 RCHY1 REEP2 REEP3 REEP5 REXO2 RFTN1 RGS3 RGS5 RHOC RHOD RIC8A RIT1 RNASEH1 ROBO1 ROR1 RPL10A RPL11 RPL12 RPL13A RPL18A RPL19 RPL21 RPL22L1 RPL23 RPL23A RPL27 RPL27A RPL31 RPL35 RPL36AL RPL38 RPL4 RPL6 RPL7 RPL9 RPLP0 RPLP2 RPRM RPS12 RPS13 RPS17 RPS18 RPS19 RPS2 RPS20 RPS25 RPS26 RPS27 RPS27A RPS27L RPS5 RPS6 RPSA RRAGC RSU1 S100A10 S100A11 S100A13 SAE1 SDF2L1 SDHB SDHC SDSL SESN3 SFRP1 SH3BGRL SH3BGRL3 SH3D19 SHB SHISA5 SIGIRR SIPA1L1 SIPA1L2 SKA2 SKIL SLC26A2 SLC5A1 SLIT3 SMARCB1 SMARCD3 SMARCE1 SMPD1 SMPX SNCA SNF8 SNRNP25 SNRPD2 SNRPE SNRPF SNRPG SNX24 SORBS2 SORT1 SOX4 SPARC SPATS2L SPR SRM SRP14 SRPX SSPN STARD3NL STMN1 STRN4 SVIP SWI5 SYNPO2L TAF9B TAGLN TAGLN2 TARS1 TAX1BP3 TBC1D7 TBCB TDG TEAD4 TES TGFB1I1 TGIF1 TIMM44 TIMM50 TIMP1 TIPIN TMA7 TMED3 TMEM126A TMEM147 TMEM14A TMEM183A TMEM219 TMEM220 TMEM88 TMEM98 TMSB10 TMSB4X TNFRSF12A TNNC1 TOMM5 TP53I3 TPM1 TPM3 TPM4 TPMT TRIP6 TRMT6 TSEN15 TSPAN13 TSPAN17 TUBA1A TUBA1C TUBB2A TUBB6 TXN TXNDC17 TXNDC9 UBB UBE2A UBE2L3 UBE2L6 UCHL1 UCHL3 UNC45B UNK UPF3B UPP1 UQCC5 UQCRH UQCRQ URM1 UROD USB1 VARS1 VASP VIM VPS29 VPS72 VTI1B WDR1 WDR46 WIPI1 WSB2 XPO4 XRCC4 YARS1 YBEY YIF1A YIF1B YKT6 YWHAH ZDHHC12 ZDHHC2 ZMAT3 ZNF106 ZNF622 ZSWIM7 ZYX

Column: mmc4.xlsx-CS_VS_hvCTS-Unnamed_1
Genes (302): ACKR2 ACTB ACTN3 ADAMTS1 ADAMTS19 ADGRB2 ADGRL1 ADIPOR2 ADM ADRB3 ADSS1 AEBP1 AKAP6 AKR1C1 ALCAM ANK2 ANK3 ANP32B ANTXR2 ANXA5 ARHGAP29 ARHGEF10 ARK2C ARRDC1 ARRDC3 ASNS ATF4 ATF5 BASP1 BAZ2B BCAM BCL11A BEX1 BOP1 C1QTNF4 CACHD1 CACNA1G CACNB2 CALCOCO1 CASD1 CBLB CBX6 CCDC34 CCN2 CD36 CDCA4 CDK14 CDK6 CDKN1C CEBPD CFAP20 CFC1 CITED2 CLEC2D CNN3 COL14A1 COL16A1 COL23A1 COL4A5 COL4A6 COQ8A COXFA4L2 CPE CTSV CUL1 CYB5A CYFIP2 DAB1 DDB2 DES DLC1 DMKN EFNB3 EIF3H EIF4A2 EIF4EBP1 EMID1 ENTREP1 ERBB2 F10 FAM8A1 FBXO17 FGF12 FGF13 FIGN FKBP5 FOXN3 FREM2 FRMD4B FRY FSTL1 FZD1 GAB1 GLUD1 GNG11 GPR183 GRHPR GUCY1A1 GUCY1A2 H2AC6 H2BC21 H3-3B HEPH HES4 HEY2 HIF3A HIPK3 HMGN1 HMGN2 HMGN3 HSPB2 HSPB6 HSPG2 ID1 ID2 ID3 IFI16 IFIT1 IFT57 IGFBP5 IRF2BP2 IRX1 IRX2 IRX4 ITM2A ITPKB ITSN2 KCNN2 KCNQ5 KCTD12 KDM4C KIF21A KLF13 KLF3 KLF6 KLHL2 KLHL41 LAPTM4A LHFPL6 LIMS2 LIX1 LMCD1 LMO4 LNPK LPAR3 LRP1 LRP5 MAGI2 MAPK4 MARCHF3 MARCKS MATN2 MBTPS1 MCAM MED13L MFAP4 MFSD11 MGAT4C MLLT3 MLLT6 MOXD1 MTCH1 MTURN MTUS2 MYOM1 NAALAD2 NEDD9 NEFM NENF NHERF2 NID2 NOVA1 NPM1 NRP2 NRXN1 NT5DC2 NUBPL OBSL1 OGA OGT OLFML3 OPN3 PABPC1 PARD6B PBX1 PBX3 PDCD4 PDGFD PDIA4 PDZRN3 PEG10 PFKFB3 PGAM2 PGRMC1 PHGDH PKIG PLAGL1 PLCXD3 PLIN2 PLK2 PLPP3 PNCK PPDPF PPP1R13B PPP1R1A PPP1R3B PPP1R3C PPP2R3A PRDX1 PRELID2 PRKCH PRR15 PRR5 PRXL2A PTCHD1 PTN PTPRK PXN PYGB PYGL RBFOX1 RBM24 RBMS3 RDH10 REV3L RPL17 RPRD1B RRP15 S100A8 S1PR1 SC5D SCARB1 SCX SDCBP SELENOP SEMA3A SEMA5A SEPTIN11 SERINC5 SERPINI1 SGCE SGK1 SH3BGR SH3BGRL SLC1A3 SLC1A4 SLC35H1 SLC4A7 SLC5A3 SMYD3 SNU13 SOBP SORCS1 SOS1 SOX3 SPOCK2 SPPL3 SPRY1 SRGAP2C STC2 STUM STXBP6 SYNE2 SYNGR2 SYNPO2 TANC1 TBC1D1 TBX2 TCF7L2 TDRP TENT5A TET1 TFPI2 TGFB2 TGFBR2 TLE4 TMEM106B TMEM45A TMTC4 TNFAIP8 TNFRSF19 TOP2B TPM2 TRH TSC22D2 TSC22D3 TSPAN5 TUBA1B UBE2E1 UBE2E2 UBE2E3 USP31 VCAM1 VCAN VSTM2L VWC2 VWDE WAC WNT5A YPEL3 ZNF503 ZSCAN18

Column: mmc4.xlsx-hvCTS_VS_CS-Unnamed_1
Genes (1128): A2M AASS ABCA7 ABCD1 ABCG1 ABHD18 ABLIM1 ABTB2 ACAA1 ACADS ACADVL ACAT1 ACBD5 ACO2 ACOT8 ACSL4 ACTN1 ACTR1A ACVR1 ACYP1 ADAM19 ADAM9 ADAMTS7 ADAMTSL1 ADAMTSL4 ADCY1 ADCY6 ADD2 ADPRHL1 AGPAT2 AGRN AHNAK2 AIFM1 AIFM2 AIMP2 AKAP1 ALAS1 ALDH3A2 ALDOC ALKBH7 AMHR2 ANAPC11 ANKRD1 ANKRD18A ANKRD9 ANP32E ANTXR1 ANXA6 AP1S2 AP2S1 APCDD1 APLP1 APOA1 APOBEC2 APOE APOL2 APOO APRT AQP1 ARF3 ARFGEF3 ARG2 ARHGAP42 ARHGAP45 ARL6IP5 ARMCX2 ARPC1B ARPC2 ARPC5L ASAP1 ASB2 ASPG ASPNAT ASS1 ATAD3A ATF3 ATF7IP2 ATG4D ATOSB ATP13A3 ATP1B2 ATP1B3 ATP2B4 ATP5F1A ATP5F1C ATP5F1D ATP5F1E ATP5IF1 ATP5MC1 ATP5MC3 ATP5ME ATP5MF ATP5MG ATP5MJ ATP5MK ATP5PB ATP5PD ATP5PF ATP5PO ATP6V0B ATP6V0E2 ATP8A1 ATPAF1 AURKA AURKAIP1 B2M B3GALNT1 B3GALT4 B3GAT3 B3GNT7 B4GALNT3 B4GALT5 BAK1 BAMBI BAX BBIP1 BBS9 BCL3 BDH1 BECN1 BHLHE40 BIK BLOC1S1 BMERB1 BOK BOLA3 BSG BSPRY C11orf96 C12orf57 C12orf75 C16orf86 C1GALT1 C1QTNF1 C1RL C1S C1orf122 C1orf21 C3orf18 C3orf52 C7 C8orf82 CACFD1 CADM4 CALM2 CAMK2D CAND2 CAPN2 CAPRIN2 CARD19 CASP9 CASQ1 CAST CAV1 CAV2 CAVIN4 CBR1 CCDC141 CCDC28B CCDC69 CCDC71L CCDC85B CCDC88B CCL21 CCM2 CCN1 CCNDBP1 CCNE1 CCR10 CCSER2 CD151 CD276 CD320 CD55 CD58 CD63 CDC42EP3 CDC42EP4 CDH11 CDK2AP2 CDK8 CDKN1A CDKN2D CDYL CEND1 CEP164 CFAP95 CHCHD10 CHCHD6 CHP1 CHST11 CHSY1 CHTOP CIAO2A CIAPIN1 CIB1 CIB2 CILK1 CISD1 CISD3 CISH CKAP2 CKB CKMT2 CKS2 CLDN6 CLGN CLIC1 CLIC5 CLIP4 CLTC CMC1 CMC2 CMTM3 CNPY3 CNTNAP1 COA1 COA6 COBL COG1 COL27A1 COL3A1 COL4A1 COL7A1 COMMD6 COMTD1 COPS9 COQ10A COQ10B COQ3 COQ4 COQ6 CORIN COX14 COX17 COX20 COX4I1 COX5A COX5B COX6A1 COX6A2 COX6B1 COX6C COX7A1 COX7A2 COX7B COX7C COX8A COXFA4 CPOX CPT1A CPTP CRACR2B CRAT CREB5 CRLF3 CS CSDC2 CSF1 CSK CSRP3 CTIF CTNND2 CTSA CTSB CTSD CUTC CXCL12 CXorf38 CYB5R1 CYBA CYBC1 CYC1 CYCS CYP26B1 CYSTM1 DACT1 DALRD3 DAP DBI DBN1 DCLK2 DCPS DCXR DDT DECR1 DEF8 DENND5B DGKI DHRS3 DHX32 DIRAS1 DLAT DLD DLGAP4 DLK1 DLK2 DNAH11 DNAJA4 DNAJC4 DNASE1L1 DNM1 DOK7 DONSON DPH3 DPM3 DPYSL2 DPYSL3 DRAP1 DRC8 DSG2 DTNA DTX3L DUSP1 DUSP3 DUSP6 DUSP8 DYNC2I1 DYNC2I2 DYSF EBP ECI1 ECI2 ECT2 EDEM2 EEF1A2 EEF1AKMT4 EFNB1 EGR3 EHD3 EIF3K EIF4E3 ELF3 ELOVL1 ELOVL6 EMC10 EML1 EML2 EMP3 ENO2 ENO3 EPHA4 EPHB3 EPHX1 EPN3 ERAP2 ESRRA ETFDH ETFRF1 ETV1 EXTL1 F12 FABP3 FABP5 FADS2 FADS3 FAH FAHD1 FAM110A FAM131C FAM162A FAM171A1 FAM174C FAM177A1 FAM222A FAM241B FAM3C FAM43A FASTKD1 FBXL22 FBXO2 FBXO32 FDX2 FDXR FEM1C FGD4 FGF18 FHL2 FIBP FJX1 FKBP1B FKBP2 FLOT2 FNBP1 FNDC10 FOSB FSCN1 FSD1 FSTL3 FUNDC2 FXR2 FZD8 GAA GADD45B GALE GALNT7 GAS2L1 GAS6 GAS7 GATA4 GATA5 GATB GCAT GCHFR GFOD1 GGT7 GHITM GIPR GJA1 GJA3 GLIPR2 GLRX GLRX2 GM2A GNPDA1 GOT1 GOT2 GPC1 GPI GPR157 GPR162 GPRIN3 GPX3 GPX4 GRAMD1A GRAMD1B GRK4 GSDMD GSKIP GSTK1 GSTM3 GSTM4 GSTO1 GSTT2B GUF1 HADHA HADHB HAGHL HCCS HCFC1 HCFC1R1 HDAC11 HDHD3 HECTD3 HEG1 HERC6 HEY1 HILPDA HK1 HLA-A HLA-B HLA-C HLA-E HMGB3 HMGXB3 HMOX2 HOMER3 HOOK2 HOPX HRH2 HS6ST1 HSCB HSD11B1L HSP90B1 HSPA1B HSPA4L HSPB1 HSPBP1 HSPE1 HTATIP2 ICAM4 ICAM5 IDH2 IDH3A IER3 IER5L IFI27L2 IFI35 IFITM2 IFITM3 IGFBP4 IGFBP6 IGSF3 IL13RA1 IL1RAP IL4R IMMT IMPA1 IMPDH1 INPP1 INPP4B IQGAP1 IQSEC2 IRAK1 IRF1 IRX3 IRX5 ISG15 ISOC2 ITGA3 ITGA9 ITGB1BP2 ITGB5 ITPRIPL2 IVNS1ABP JAG1 JAG2 JOSD2 JPT1 JUNB KATNAL2 KCNJ5 KCNMB4 KCNN1 KCNQ1 KCTD10 KCTD17 KDELR3 KGD4 KIAA1671 KIF3A KIFAP3 KIFBP KISS1R KLF7 KLHL13 KLHL18 KLHL3 KLHL31 KPNA2 KRABD3 KRT18 KRT19 KRT8 KSR1 LACTB LAGE3 LAMTOR2 LAMTOR4 LAMTOR5 LARS2 LBH LDHB LEPROTL1 LGALS1 LGALS3BP LMOD3 LONRF1 LOXL1 LOXL2 LPCAT4 LPGAT1 LRATD2 LRFN4 LRRC10 LRRC39 LRRC73 LRRFIP1 LRSAM1 LSM4 LSMEM2 LURAP1 LUZP1 LY6E LYPLA1 MACROD1 MAD2L1BP MAN1C1 MAP1A MAP1B MAP1LC3B MAPKAPK3 MARCHF9 MAST4 MCL1 MCRIP2 MCRS1 MCUR1 MDFIC MDH1 MDH2 MDK MED19 METRN METRNL MFGE8 MFN2 MFSD12 MGAT4A MGAT5 MGST2 MGST3 MICA MICAL2 MICOS10 MICOS13 MID1 MIEN1 MIGA2 MIIP MISP3 MLLT11 MMP2 MMP24OS MN1 MON1B MPC1 MPC2 MPV17L2 MRPL12 MRPL2 MRPL24 MRPL27 MRPL33 MRPL34 MRPL35 MRPL4 MRPL41 MRPL46 MRPL47 MRPL54 MRPS10 MRPS12 MRPS14 MRPS15 MRPS16 MRPS25 MRRF MSRB1 MT-CO2 MT-CYB MT-ND5 MT1E MT1X MT2A MT3 MTCH2 MTLN MTPN MTRF1L MVP MYL2 MYO18B MYO19 MYO1B MYOM2 N4BP3 NAA35 NACC2 NAGK NAMPT NAPG NAV2 NAXE NCAM1 NCKAP5L NDRG3 NDUFA1 NDUFA12 NDUFA2 NDUFA3 NDUFA6 NDUFA8 NDUFA9 NDUFAB1 NDUFAF1 NDUFAF4 NDUFAF5 NDUFB1 NDUFB10 NDUFB11 NDUFB2 NDUFB3 NDUFB4 NDUFB5 NDUFB7 NDUFB8 NDUFB9 NDUFS1 NDUFS2 NDUFS3 NDUFS5 NDUFS6 NDUFS7 NDUFS8 NDUFV1 NEBL NEFL NES NEURL2 NFKBIB NFKBIZ NICOL1 NIPSNAP1 NLGN1 NLGN2 NLK NMB NME1 NOP16 NPC2 NPM3 NPPA NPPB NQO2 NR1D1 NRTN NT5C NT5DC3 NT5M NUCB1 NUDT14 NUDT22 NUDT5 NUDT8 NXPE3 OCIAD2 OGDH OGDHL OPTN ORAI2 OSBPL1A OSTF1 OXNAD1 PACS1 PACSIN2 PAFAH1B3 PAG1 PAK1IP1 PANK3 PAQR8 PARM1 PARP12 PARP14 PARP9 PCCB PCGF5 PCOLCE PCSK1N PCYT2 PDE4DIP PDHA1 PDHB PDK3 PDLIM2 PDLIM3 PDLIM4 PDP1 PDPN PEA15 PELO PET100 PGF PGM2L1 PGPEP1 PHACTR1 PHF11 PHF20L1 PHLDA1 PHLDA3 PHPT1 PHTF1 PIK3R3 PIM1 PITPNM1 PJA1 PLAAT3 PLAAT4 PLCL1 PLEKHA2 PLEKHA7 PLEKHB2 PLIN3 PLN PLOD3 PLP2 PLPP5 PLXNA1 PLXNA2 PLXNA4 PMEPA1 PNKD PNP PNPLA6 POMGNT1 POP7 POPDC1 POPDC3 PPA1 PPARA PPARGC1A PPIF PPM1K PPP1R13L PPP1R14A PPP1R14B PPP1R16A PPP1R18 PPP5C PRDM16 PRDX2 PRDX5 PREB PREP PRKAG2 PRKAR2B PRKCZ PRMT2 PROS1 PRR7 PSENEN PSMA4 PSMA7 PSMB10 PSMB3 PSMD1 PSMD14 PSMD7 PSME1 PSME2 PTGR1 PTGR3 PTMS PTP4A3 PTTG1 PTTG1IP PVR QSOX1 RAB27A RAB29 RAB33A RAB5IF RAB6B RAB9B RAI14 RALB RALY RAMP1 RAP1GAP2 RAPGEF4 RASL10A RASL10B RASSF8 RAVER2 RBKS RBM38 RBM8A REC8 REEP2 REEP3 REEP5 REEP6 REX1BD REXO2 RFTN1 RGS14 RGS3 RGS5 RHOBTB2 RHOBTB3 RHOC RHOT2 RIMS3 RIT1 RNASET2 RNF14 RNF145 RNF6 RNF8 ROMO1 ROR1 RPP25 RPP25L RPS27L RPS6KA2 RRAGC RRAGD RRBP1 RTL6 RTN4IP1 RXRG S100A11 S100A13 S100A16 SBNO2 SCN5A SDC2 SDC3 SDHA SDHB SDSL SEC11A SELENOH SELENON SELENOO SELENOS SEMA4B SERF2 SERPINB1 SERPINF1 SERPINH1 SERTAD1 SESN2 SFRP1 SFXN4 SH3BGRL3 SH3D19 SH3RF1 SHD SHISA4 SHISA5 SHROOM3 SIGIRR SIKE1 SIRT5 SKIL SLC12A5 SLC12A7 SLC16A2 SLC16A7 SLC20A1 SLC22A23 SLC25A11 SLC25A19 SLC25A29 SLC25A4 SLC25A45 SLC25A5 SLC27A4 SLC27A6 SLC2A3 SLC30A1 SLC31A1 SLC35B2 SLC35F1 SLC38A8 SLC50A1 SLC67A1 SLC6A6 SLC7A2 SLIT2 SLIT3 SLMAP SMAP1 SMARCA4 SMIM12 SMIM29 SMPD1 SMPX SNRPG SNX21 SNX6 SOAT1 SOCS3 SORT1 SOX11 SOX12 SPIRE1 SPOCK1 SPR SPRED1 SPRY2 SPTB SREBF1 SSH2 ST3GAL4 ST3GAL5 ST6GAL1 STING1 STK35 STX1B STX3 SUCLG1 SWI5 SYMPK SYNGR1 SYNGR3 SYNPO SYNPO2L SYPL2 SYT11 SYT7 TACC1 TACO1 TAF8 TAGLN TAGLN2 TANGO2 TAP1 TAPBP TARS2 TCAP TEAD4 TES TEX264 TFRC TGFB1 THAP2 THAP4 THUMPD3 TIGAR TIMM13 TIMM17A TIMM50 TIMM8A TIMP1 TINAGL1 TKT TLCD5 TLE6 TLNRD1 TMC6 TMED9 TMEM116 TMEM120A TMEM127 TMEM132A TMEM144 TMEM147 TMEM14A TMEM163 TMEM176B TMEM191C TMEM242 TMEM53 TMEM54 TMEM63B TMEM74B TMEM91 TMSB10 TMSB4X TMTC1 TMX2 TMX4 TNFAIP1 TNFRSF12A TNFRSF1A TNFRSF21 TNK2 TNNC1 TNNI3 TOMM40L TOMM5 TP53I11 TP53I13 TP53INP1 TPM4 TPRN TPST2 TRIB1 TRIM47 TRIM5 TRIM69 TRIM8 TRIP10 TRMT10C TRMT6 TRPT1 TSPAN18 TSPAN32 TSPO TST TSTD1 TTC39A TTL TUBA1C TUBB2A TUFM TWF2 TXNDC17 TYK2 TYMP UAP1L1 UBAC1 UBE2L6 UBE2S UBXN4 UCHL1 UCK2 UCP2 UGCG UNC13D UNC5B UPP1 UQCC3 UQCC5 UQCR10 UQCR11 UQCRB UQCRC1 UQCRFS1 UQCRH UQCRQ USP18 VAMP5 VASH1 VAT1 VEGFB VLDLR VPS13D VPS9D1 VWA5A VWA8 WDR12 WDR62 WDR83OS WIPI1 WNT11 WSB2 XIRP1 XKR6 XXYLT1 YAF2 YIF1B YWHAG ZC3HAV1 ZDHHC13 ZDHHC14 ZDHHC5 ZEB2 ZFP36 ZMAT3 ZMPSTE24 ZNF664 ZNF684 ZNFX1 ZNRF2 ZSCAN9

Column: mmc4.xlsx-CS_VS_hvCOC-Unnamed_1
Genes (281): AASDHPPT ABCA1 ACSL3 ADAMTS1 ADAMTS6 ADD3 ADGRB2 ADGRL2 ADIPOR2 ADRB3 ADSS1 AGL AKR1C3 ALCAM ANK2 ANP32B APLP2 APP ARHGAP29 ARHGAP5 ARK2C ARRDC3 ASPH ATP2A2 BASP1 BAZ2B BBX BCL11A BEX1 BEX3 BTG2 C1QTNF4 CACNA1G CACNB2 CALCOCO2 CCBE1 CCDC34 CCND2 CDK6 CDKN1C CGNL1 CITED2 CITED4 CKM CLU COL11A2 COL18A1 COL2A1 COL4A5 COL4A6 COQ8A CPE CPNE3 CPNE5 CRABP2 CYB5A CYFIP2 DAB1 DARS1 DBP DDB2 DDX17 DLC1 DMKN DSE DSP DST EFNB3 EGR1 EIF3A EIF3E EIF4B EIF4EBP1 EPB41L3 ERBB4 EVL EZR FBXO17 FGF12 FGF13 FITM1 FNDC5 FOS FOXP1 FREM2 FSTL1 FXR1 FZD1 G3BP1 GAB1 GDF11 GRHPR GUCY1A1 GUCY1A2 H2AC6 H3-3B HAND2 HEY2 HIF3A HIPK3 HMGN1 HMGN3 HSF1 HSPB8 HSPG2 ID3 IFIT1 IGFBP2 IGFBP5 IRX1 IRX2 IRX4 ITM2A ITSN2 KAT6B KCNQ5 KCTD12 KDM4C KIDINS220 KIF21A KLF2 KLF3 KLHL24 KLHL41 LAMB1 LAPTM4A LDB3 LGR4 LMO4 LNPK LPAR3 LRBA LRP1 MAGI2 MARCKS MATN2 MB MCC MCCC2 MDK MFAP4 MGAT4C MGP MLLT3 MLLT6 MOXD1 MPDZ MT-ND1 MT-ND3 MT-ND6 MTCH1 MTR MTUS2 MYH6 MYOM1 NASP NAV1 NECTIN1 NEDD9 NHERF2 NID2 NME4 NPM1 NRP2 NT5DC2 NUCLEOLIN OBSL1 OGA OGT OPN3 PABPC1 PAIP2B PARP1 PBX1 PBX3 PDCD4 PDE4D PDGFD PDZRN3 PEG10 PGAM2 PLCXD3 PLK2 PLOD1 PNCK PNISR PNN PPP1R1A PPP1R3B PPP1R3C PPP3CA PRDX1 PRR5 PRXL2A PTCHD1 PTN PTPRK PTTG1 QPRT RACK1 RBBP4 RBFOX1 RBM24 RBMS3 REV3L RHOB RNF150 RNF207 RRP15 RYR2 S100A4 S100A8 S1PR1 SC5D SCARB1 SCX SDCBP SEPTIN11 SFRP1 SGCE SLC1A3 SLC29A4 SLC2A1 SLC2A4 SLC6A8 SMARCA1 SMIM1 SNU13 SOBP SORCS1 SPAG4 SPOCK2 SPPL3 SPRY1 STAG2 STC2 STUM STXBP6 SYNE2 TANC1 TCAF1 TCF7L2 TDRP TEAD1 TECR TECRL TET1 TGFBR2 TGM2 TLE4 TMTC4 TNFAIP8 TNFRSF19 TOMM20 TOP2B TPM2 TRIM24 TSC22D2 TSC22D3 TSPAN3 TSPAN5 TTN TXNIP UBE2E1 UBE2E2 UBE2E3 UBR3 UBR4 USP31 UTRN VCAM1 VCAN VSTM2L WAC WNK1 WNT5A WSB1 WWTR1 ZNF503 ZNF609 ZRANB2

Column: mmc4.xlsx-hvCAS_VS_hvCTS-Unnamed_1
Genes (286): ACAT2 ACTA2 ADAMTS12 ADI1 AHCY AHNAK AJUBA AK1 AKAP12 AKAP6 ALCAM ALDH2 ALDOA AMOTL2 ANAPC15 ANK3 ANKRD1 ANTXR2 ANXA1 ANXA2 ANXA3 ARFGAP2 ARHGAP10 ARHGAP29 ARPC5 ASNS ATF4 ATIC BAMBI BARD1 BEX1 C12orf57 C19orf47 C1orf198 C22orf39 CALD1 CAPN2 CCDC34 CCDC50 CCDC90B CCN2 CCT2 CD24 CD59 CDK6 CDKN1A CFC1 CHCHD6 CHLSN CNN2 CNN3 COL5A2 COTL1 CREB3 CSTB CTSV DDAH2 DKK3 DLC1 DPYSL3 DSTN DUSP14 DUSP26 ECHDC1 EEF1A1 EEF1B2 EIF3F EIF3H EIF3I EIF4EBP1 EMP2 ERBB2 FAM229B FBXO17 FDPS FERMT1 FHL1 FLRT2 FN1 FRMD4B FSTL1 FZD1 GCSH GPATCH4 GPC6 GPX8 GTF3C6 GUCY1A2 GYG1 HES1 HES4 HIF1A HMCES HMGB3 HMGCS1 HMGN1 HMGN2 HNRNPA1 HNRNPDL HOPX HSPB3 ID2 IDI1 IFT57 IGFBP3 IGFBP7 IMPDH2 ISCU ITGAE ITPA JUP KARS1 KDELR2 KRT18 LDAF1 LEFTY2 LIMS2 LMOD1 LOXL1 LPAR3 LRRC49 LSM1 LYRM1 MAGED2 MARCHF11 MARCKSL1 MDK ME1 MEST MFAP4 MGST1 MKKS MRPL3 MRPL51 MSMO1 MTCH1 MTHFD2 MTUS2 MYL6 MYL7 MYL9 MYLK3 MYOZ2 NAA10 NACA NAP1L3 NAV1 NBEAL1 NENF NME1 NPM3 NUAK1 NUTF2 ODC1 OLFML3 PABPC1 PARVA PBX1 PDCD2 PDLIM3 PERP PFN2 PGAM2 PHGDH PHLDB2 PKIG PKP2 PLGRKT PLK2 PLS3 PMF1 POLE4 POLR2G PPIL1 PPP1CA PRDX1 PRSS23 PRSS35 PSAT1 PSMF1 PSPH PTN PYCR1 PYGB PYGL RAD50 RAI14 RASL11B RBM20 RBM3 RBP1 RCN1 RDH10 RHOD RNASEH2B RPL10A RPL12 RPL13A RPL15 RPL19 RPL21 RPL22L1 RPL23A RPL27A RPL30 RPL31 RPL39L RPL4 RPL6 RPL7 RPL9 RPLP0 RPLP2 RPS12 RPS13 RPS17 RPS18 RPS19 RPS2 RPS20 RPS23 RPS25 RPS27 RPS27A RPS27L RPS3A RPS5 RPS6 RPSA RRP15 RSU1 S100A10 S100A11 SAE1 SEPTIN11 SH3BGR SH3BGRL SHISA5 SIPA1L1 SIPA1L2 SKA2 SMARCD3 SNRPE SORBS2 SOX3 SOX4 SPARC SPATS2L SRM SRP14 SRSF3 SSPN STMN1 STRAP STXBP6 SYNGR2 SYNPO2L TAF9B TAGLN TGFB1I1 TGFB2 TMA7 TMEM98 TMSB4X TNFRSF19 TP53I3 TPM2 TRIP6 TSC22D3 TUBA1A TUBA1B TUBB TUBB2A TUBB6 TXN UBE2E2 UCHL1 UCHL3 URM1 VCAM1 VCAN VSTM2L XPO4 XRCC4 YARS1 ZNF622
